Paper: PMC11197552
Gene lists read by software from the paper's tables and supplementary files (Rummagene). Names were converted to human gene symbols, whatever the organism studied; row order is not kept.

Column: mmc5.xlsx-RRA_screened_DEGs-Genes
Genes (101): CHRNA9, PLLP, CLDN23, GDA, RTP4, RSAD2, HS3ST3A1, C5orf46, S100A12, PI3, UPP1, GPR15LG, SLC26A9, GDPD3, SPC25, CHI3L2, WNT5A, LAMP3, SAMD9, CHAC1, LIPG, SERPINB4, KRT16, CHP2, LCN2, RHCG, ULBP2, APOL1, TGM3, C12orf56, CCL20, PRSS22, SLC6A14, PRSS27, DEPDC1B, AIM2, S100A9, DLGAP5, ATP12A, KLK6, TCN1, WIF1, IFI6, TMEM45B, SNTB1, INA, OASL, FAM110C, PDZK1IP1, CNFN, MACROD2, KRT6A, HYAL4, ARSF, SPRR1B, ADAP2, CXCR2, SOX5, CXCL1, TMPRSS11D, GALNT6, PNP, PRKCQ, CCL27, TMPRSS4, CXCL13, TGM1, ADAMDEC1, SERPINB3, HPSE, SLC7A5, A2ML1, IFI27, PRSS53, TPPP, CCNB1, IRF7, KRT77, CRABP2, CLDN8, RRM2, LRG1, VNN1, BCAR3, GJB2, OAS1, IGFL1, BMAL2, MX1, RORC, KIF20A, GZMB, LCE3D, ALOX12B, TYMP, AKR1B10, CMPK2, BTC, MELK, KLK10, BCL2A1

Column: mmc6.xlsx-Sheet1-Gene
Genes (28): OAS1, AKR1B10, PI3, IGFL1, GPR15LG, GZMB, OASL, IFI6, SERPINB4, IFI27, RRM2, LCN2, S100A12, ATP12A, S100A9, KLK6, TMPRSS11D, ADAMDEC1, RSAD2, PRSS27, TCN1, CXCL1, RHCG, MX1, CCL20, CCNB1, SERPINB3, IRF7
